Paper: PMC6842262
Source: Rummagene, which extracts columns of genes from supplementary tables. Genes are given as human symbols even where the study used another organism, and not in the table's order.

Column: 12920_2019_Article_609.nxml--Gene_Name
Caption: genes are reported to be associated with breast cancer or cancer in general. Table **3**  Enriched pathways using ConsensusPathDBTATBIRC5PHYHD1SEC14L2TK1ZNF385BCLIC6TCIMELOVL1TFF1
Genes (10): ZNF385B PHYHD1 BIRC5 ELOVL1 SEC14L2 CLIC6 TK1 TFF1 TCIM TAT
